Gene lists read by software from the paper's tables and supplementary files (Rummagene). Names were converted to human gene symbols, whatever the organism studied; row order is not kept.

Genes (7): C2 C3 C4A C5 C6 C7 C9
Column: DataSheet_2.xlsx-Table_S3-Table_S3_Enrichment_of_GO_terms_in_the_9_gene_expression_clusters; DataSheet_2.xlsx-Table_S4-Unnamed_12; DataSheet_2.xlsx-Table_S5-Unnamed_12; DataSheet_2.xlsx-Table_S6-Unnamed_9
Caption: Click here for additional data file

Paper: PMC9802669
